Gene lists read by software from the paper's tables and supplementary files (Rummagene). Names were converted to human gene symbols, whatever the organism studied; row order is not kept.

Genes (8): CCL24, CCL28, CCL3, CXCL16, CXCL2, CXCL3, IL22, IL4
Column: 41598_2018_Article_28509.nxml--Unnamed_0
Caption: cytokines, including IL1B, C-X-C Motif Chemokine Ligand 2/3/16 (CXCL2/3/16) and C-C Motif Chemokine Ligand 3/2**4**  DEGs associated with immune responseUp-regulatedCXCL2CXCL3CXCL16CCL3CCL24Down-regulatedIL22IL4CCL28

Paper: PMC6031634
